Paper: PMC6371749
Gene lists read by software from the paper's tables and supplementary files (Rummagene). Names were converted to human gene symbols, whatever the organism studied; row order is not kept.

Column: vey040_supp.xlsx-Supp_Table_1-Unnamed_0
Caption: and expression patterns (Conticello 2008). Furthermore, different A3 genes have evolved different mutational hotspots (**Supplementary Table S1**)  Click here for additional data file
Genes (8): AICDA, APOBEC3F, APOBEC3H, APOBEC3A, APOBEC1, APOBEC3G, APOBEC3B, APOBEC3C
